Paper: PMC12480692
Gene lists read by software from the paper's tables and supplementary files (Rummagene). Names were converted to human gene symbols, whatever the organism studied; row order is not kept.

Column: 41431_2025_1918_MOESM3_ESM.docx-0-Gene_name
Genes (16): BEND2, DIAPH2, IKZF2, KIF11, KIF20B, LDB3, MAU2, MED29, NUCB1, PLAUR, RWDD4, SMC6, SOD2, USP14, WIPI1, ZNF575
